Gene lists read by software from the paper's tables and supplementary files (Rummagene). Names were converted to human gene symbols, whatever the organism studied; row order is not kept.

Genes (29): DUSP6 AXL NEMF EBF2 DMXL2 LEPR FGF17 LHB GNRH1 FGFR1 FLRT3 LHX3 LEP IL17RD NR0B1 HS6ST1 KISS1R NELFCD FSHB KISS1 ANOS1 NSMF EMX1 HESX1 CCDC141 GNRHR FEZF1 CHD7 FGF8
Column: AJA-23-288.nxml--IHHcausative_genes123456789101112131415161718192021222324252627282930313233
Caption: **Supplementary Table 4**  Inheritance origin and statistical test of idiopathic hypogonadotropic hypogonadism genes in literaturesFGFR1GNRHRPROKR2CHD7Total

Genes (28): PROP1 SEMA3C PROKR2 SOX2 TAC3 SPRY4 PLXNA1 OTUD4 POLR3A PROK2 POLR3B SEMA3E SOX3 TACR3 PAX6 SOX10 PHIP STUB1 RAB18 SEMA7A PNPLA6 RAB3GAP1 TBC1D20 SEMA3A RNF216 TUBB3 PCSK1 RAB3GAP2
Column: AJA-23-288.nxml--IHHreported_candidate_genes313234353637383940
Caption: **Supplementary Table 4**  Inheritance origin and statistical test of idiopathic hypogonadotropic hypogonadism genes in literaturesFGFR1GNRHRPROKR2CHD7Total

Genes (29): EDNRB GAP43 IGSF10 FGF13 HGF LIF KLB EGFR CCKBR GH1 GLI2 CXCR4 CCKAR EPHA5 JAG1 DLX5 CNTN2 DCC GLI3 ERBB4 CRY1 B4GAT1 EGF GHR CASR FEZ1 DCAF17 MTOR MET
Column: AJA-23-288.nxml--Unnamed_2
Caption: **Supplementary Table 4**  Inheritance origin and statistical test of idiopathic hypogonadotropic hypogonadism genes in literaturesFGFR1GNRHRPROKR2CHD7Total

Genes (20): PIN1 NOS1 NTN1 PLXNB1 SLIT2 RELN SRA1 RD3 ROBO3 TYRO3 NR5A1 TRAPPC9 NRP1 SEMA4D PALM2AKAP2 TSPAN11 NRP2 STS PDE3A NOTCH1
Column: AJA-23-288.nxml--Unnamed_3
Caption: **Supplementary Table 4**  Inheritance origin and statistical test of idiopathic hypogonadotropic hypogonadism genes in literaturesFGFR1GNRHRPROKR2CHD7Total

Paper: PMC8152424
